Paper: PMC10673734
Source: Rummagene, which extracts columns of genes from supplementary tables. Genes are given as human symbols even where the study used another organism, and not in the table's order.

Column: 10753_2023_1866_MOESM7_ESM.xlsx-Sheet1-Unnamed_2
Caption: To investigate core genes’ response to GCs in ILD, 1**5**  Supplementary file 5 (XLSX 9 KB)
Genes (17): CLDN1, EDN1, AREG, ZFP36, STC1, ADM, FAM107A, KLF9, IL6, FOSB, PTGS2, SERPINF1, DDIT4, FOS, SCGB1A1, ERRFI1, FOSL1

Column: 10753_2023_1866_MOESM4_ESM.xlsx-COP_vs_CTRL-Genetic_Programs_Between_Steroid-Sensitive_and_Steroid-Insensitive_Interstitial_Lung_Disease
Caption: identified genes that were differentially expressed in different groups (P-value ≤ 0.05; FC ≥ **2**)  Supplementary file 2 (XLSX 105 KB)
Genes (127): GFPT2, AKAP12, MT1E, VTCN1, SLC7A5, SERPINE1, MGAM, ELL2, ITPKC, NNMT, BDKRB1, SLC25A25, PIGA, RGS16, SERPINA3, CHP2, SYT4, NR4A3, CA3, SULT1B1, KRT4, RHOV, IL18RAP, VNN2, ERRFI1, APOLD1, GADD45B, OSM, C11orf96, EREG, KLF9, ALDH1L1, BDKRB2, SDS, CDKN1A, PSPH, ERAP2, SDR16C5, SLITRK6, ADGRG3, SLC26A9, GPA33, PADI2, FPR2, S100P, AREG, KRT16, CCL2, RASD1, ANKRD1, ATF3, IL6, DDIT4, SPSB1, MMP9, UPK3B, MYC, MMP10, TNFAIP3, CREM, TIPARP, SLC19A2, CXCL1, CCL20, PAX9, CRISPLD2, NFIL3, MACROD2, RGS2, MT1M, MXD1, LGSN, DTL, MMP19, RGS1, CXCR1, CXCL6, SNAI1, CSRNP1, LIF, HAS2, CD69, EDN2, THBS1, PROK2, AZGP1, S100A12, PTX3, PPP1R3C, RPRM, FPR1, MT2A, FOSL2, NFKBIA, FOSB, SLCO4A1, CXCR4, KLF4, DUSP5, GPR183, ADAMTS1, NCOA7, IL1R2, HBEGF, FGFBP1, SOCS3, IL33R, ARG2, FOSL1, RND1, NR4A2, SELE, CXCL2, ADM, JUNB, SOCS2, CTH, SIK1, IL18R1, FGA, FREM3, HAS1, ZFP36, ELF3, ADAMTS4, CH25H, LRRC36

Column: 10753_2023_1866_MOESM4_ESM.xlsx-IPF_vs_CTRL-Genetic_Programs_Between_Steroid-Sensitive_and_Steroid-Insensitive_Interstitial_Lung_Disease
Caption: identified genes that were differentially expressed in different groups (P-value ≤ 0.05; FC ≥ **2**)  Supplementary file 2 (XLSX 105 KB)
Genes (255): SLC27A2, PLLP, FLNC, RSPH1, TMEM100, CDHR3, PLN, MOXD1, MGAM, DLG2, DCLK1, CPA3, SFRP2, KLRF1, SLC6A4, SLCO4A1, TNS4, FMO1, HMCN1, CRTAC1, DNAH7, APOH, DNAI3, SPP1, PRSS2, PRF1, DIO2, MUC5B, CSRNP1, CCDC190, COL15A1, LTBP1, CCL18, NCKAP5, BTNL9, MS4A2, LCN2, DNAI4, FAT2, MYOCD, TRIM29, CYP3A5, CAPS, SOSTDC1, PIGA, IL13RA2, GPM6A, STXBP6, ITGA7, ESM1, JCHAIN, SPAG6, GPR87, PLPP2, CHST9, MXRA5, FAP, DOK5, CNN1, SIX1, CLDN1, SPAG17, CFAP43, DTHD1, SERPINF1, LRRN1, RGS22, FAM81B, FAM167A, CILP, CXCL6, PRX, CCDC146, KRT5, ARMC3, IL1R2, CFAP300, NME5, DNAH9, FGFBP2, SOCS3, EPHA3, MYH11, PLA2G2A, SERPINE1, MT1M, SULF1, AGER, MUC4, MZB1, PTPRZ1, ST6GALNAC1, MMP7, SCN1A, EFHB, DNAI7, HHLA2, CIMIP1, CLXN, BPIFB1, ALDH3A1, SERTM1, SERPINE2, ZBBX, C6, CLCA2, COMP, IL18RAP, CFAP70, VSNL1, CEACAM5, ZNF385D, CCL13, SERPINB3, PLA2G1B, F11, CA4, FCN3, KLHL13, SPATA18, ITGB8, SLAMF7, ASPN, CFAP126, CFAP52, ADGRG3, ADGRF1, HSPA4L, CNTN3, CFAP251, CFAP263, COL14A1, IGF1, MMP10, HOATZ, CYP24A1, VNN2, TNC, GNLY, CDH2, CCDC80, CAPSL, LRRC46, GRIA1, SCGB1A1, PROK2, ODAD2, SLC5A9, COL5A2, ENKUR, CLIC6, GPX8, SLC4A11, HBEGF, LRRC17, MAP1A, AHNAK2, CXCL13, RTKN2, SLC1A1, TUBB1, SAXO2, FCRL5, CFAP206, CDH3, CD79A, SOX2, SIK1, CTSE, SIX4, SEMA3E, HPSE2, COL17A1, PROM2, ADH7, FNDC1, CTSK, AGBL2, SPATA17, CHST6, TNFRSF19, IL6, VSIG1, SLITRK6, DSC3, NR4A2, BLK, NECAB1, SLC26A9, STC1, SNTN, COL10A1, AMPD1, CTHRC1, GPX3, CHI3L1, IL33R, VTCN1, COL1A2, ANKRD1, P3H2, LRRN4, SRGAP3, OTULINL, AQP5, PLPPR4, TP63, VWA3B, FPR2, RXFP1, MSMB, S100A12, BOC, GREM1, CAPN13, RUNDC3B, SCG5, AFF3, FMO5, FGF14, DNAH12, ABCA13, COL3A1, HHIP, CD27, TDO2, MUC16, TSPAN1, SLC39A8, PTPRB, MMP1, MYB, KRT13, CEP126, CFAP53, KRT15, FANK1, KLF4, SACK1D, ISM1, CXCR1, CD1A, CRABP2, RND1, SPRR1A, SPRY4, CFAP95, FGA, GOLM1, SDR16C5, ODAD4, TSGA10, PRSS12, VIPR1, ACTG2

Column: 10753_2023_1866_MOESM4_ESM.xlsx-NSIP_vs_CTRL-Genetic_Programs_Between_Steroid-Sensitive_and_Steroid-Insensitive_Interstitial_Lung_Disease
Caption: identified genes that were differentially expressed in different groups (P-value ≤ 0.05; FC ≥ **2**)  Supplementary file 2 (XLSX 105 KB)
Genes (203): C11orf96, APOLD1, SOX7, GPR4, IRS2, TNFRSF17, SCGB3A2, CXCL2, ZBTB16, CCL19, EDNRB, FOS, VSIG1, NCOA7, EREG, KLF9, HPGD, AMPD1, DEPP1, CAMK1D, JCHAIN, IDO1, VNN2, FAM167A, TSPAN1, MUC15, PAMR1, FOSL2, SLN, NR4A3, USP53, CTSE, SHC3, LRRC32, HHLA2, MYC, JUNB, RASD1, KRT5, TGFB3, ZFP36, COL3A1, GREM1, PLA1A, ALDH1L1, FKBP5, NR4A2, CACNA2D3, SLAMF7, CBS, SCN7A, FAM107A, SCG5, S100A12, BTNL9, MMP7, PGAP1, CD79A, FGG, CRABP2, TEK, DIO2, PTPRB, CEMIP2, CCDC85A, TMEM100, CD27, ADGRF1, SLCO2A1, SERTM1, CD69, EGR3, SLC25A25, TDO2, CH25H, CD180, KLF4, IL6, COL1A2, THBS1, SFRP2, PAPSS2, CCL18, IL18R1, SOSTDC1, GPX3, RGS1, NFKBIA, MAP3K8, COL15A1, SULT1B1, CD274, FCRLA, PTGS2, RUNDC3B, HBEGF, ESM1, ATF3, TRIB1, EGR1, ANKRD1, RXFP1, COL14A1, MAFF, HAL, VIPR1, FPR2, ADM, KLK7, SCTR, EPAS1, SFRP5, IL33R, TUBB1, PDK4, PLK3, SERTAD1, SPRY4, SLC19A2, KLF6, SERPINE1, ALKAL2, STXBP6, IL13RA2, CCL13, AGER, OTULINL, PLPPR4, MGAM, IL1R2, AQP5, GPM6A, MT1M, LIFR, ADGRG3, DCLK1, NPR3, RGS2, CA4, ART4, COL17A1, CTH, HIF3A, IGF1, TPPP3, FNDC1, NELL1, P2RY1, FCRL5, CXCR1, AREG, GADD45B, CXCL13, SLC2A3, CCN2, LRRC17, CDH13, TNC, SLC1A1, ARG2, MS4A2, CCDC80, ZNF385D, PLA2G2A, CSRNP1, PIGA, DUSP1, RTKN2, COMP, ITPKC, SIK1, MZB1, ADAMTS1, BMP4, SNAI1, CDH3, GRIA1, THBD, CYP3A5, PROK2, EDN1, SLC6A4, FGA, IL18RAP, SOCS3, KLRD1, NFIL3, STC2, TCIM, HABP2, RND1, CILP, TIPARP, FOSB, NDRG4, S100P, VGLL3, SLCO4A1, CCN1, FCN3, CPXM1, ERRFI1, FMO1

Column: 10753_2023_1866_MOESM4_ESM.xlsx-COP_vs_IPF-Genetic_Programs_Between_Steroid-Sensitive_and_Steroid-Insensitive_Interstitial_Lung_Disease
Caption: identified genes that were differentially expressed in different groups (P-value ≤ 0.05; FC ≥ **2**)  Supplementary file 2 (XLSX 105 KB)
Genes (268): CD177, NPAS2, F11, ZNF385D, TNFSF10, NECAB1, PLA2G12B, DDIT4, ACVRL1, NKG7, SPSB1, GREM1, TNNC1, CTSE, IGFL2, IGF1, ATP12A, EMP2, PER3, CSF3, APOLD1, CDO1, CCNO, NHERF2, GNLY, GRIA1, PRF1, PRSS2, FREM3, SOSTDC1, FGFBP1, SPRR1B, ZBED2, SEMA6D, CYP24A1, GPM6A, CLDN1, PROM2, GJB2, HHLA2, MMP7, MUC16, VCAM1, DIO2, CCNA1, GALNT13, CDH26, BDNF, SERPINF1, CRABP2, GPA33, KRT13, CNN1, STXBP6, FCRL5, RBM24, TEF, DISP1, MMP19, SFRP2, SRD5A2, NR4A3, BTNL9, MMP10, SGCG, BBOX1, GPIHBP1, CCDC68, F5, UCHL1, HS6ST2, GAP43, TNFAIP6, FHL2, SACK1D, CD300LG, ADAMTS1, ANKRD29, CXCL1, BDKRB1, KLRF1, CA3, ANXA3, THBS1, PCSK9, MUC5B, CCL20, ADAM23, SPRR1A, GZMH, ARHGEF26, RGS1, SLC7A5, HPSE2, IVL, ARG2, ADAMTS4, PLA2G2A, SACK1A, SPINK5, AGER, SLC4A11, SGPP2, CA4, DOK5, RTKN2, KLHL13, CAV1, SPINK1, SPP1, SLN, SERPINE1, SPAG4, ITGA7, SLC27A2, GEM, SLC5A9, HTR2B, HP, AFF3, TDO2, CTHRC1, FAT2, SACK1B, SPATA18, IL6, RALGPS2, CLIC6, BDKRB2, SULF1, ITGB8, PSAT1, LRGUK, SLC38A11, ATP1A2, C6, ST6GALNAC1, RHOV, CDH3, CX3CR1, FLNC, CLIC5, JCAD, FGFBP2, CRTAC1, EDN2, PLLP, LGSN, CDH2, COL3A1, TMEM139, SIK1, VTCN1, PLA2G7, DNAH5, INHBB, CHRDL2, P4HA3, IL13RA2, GLB1L3, CNTN3, COL4A3, VCAN, EYA2, GPX2, HABP2, DPP6, FAM167A, ADH7, KRT23, SERPINB4, LCN2, TP63, UPK3B, SELE, MSLN, IL1R2, PLN, AMPD1, COL14A1, CTSK, PLA2G1B, NNMT, CCL2, SH2D1B, CXCL6, SOX2, ACTG2, GPR87, ALDH1A3, ALDH3A1, GCNT3, SSTR1, SLC1A1, ST6GALNAC5, IL2RA, LRRN3, CAPN13, TRIM29, HAS2, LRRTM4, LAMC3, CD79A, CHIT1, KRT15, CILP, TNS4, GPR183, SYT8, AZGP1, DSC3, PRX, MAP1A, AREG, RNF182, MUC4, CCL13, COMP, CD244, SEMA6A, CHST6, STEAP2, TOGARAM2, SERTM1, ADGRF1, LRRC36, FOSL2, MYC, SERPINE2, HSPA4L, GDF15, CYP1B1, PLPP2, TSGA10, MATN3, SIX4, KRT16, KRT5, MMP9, CHI3L1, SLCO4A1, LIF, PAX9, NFIL3, SEC14L4, PTPRZ1, GYPE, NCKAP5, SERPINB3, MACROD2, SIX1, SERPINA3, CH25H, B3GNT3, CLCA2, PLAAT2, RXFP1, EREG, PSPH, COL17A1, MMP1, ASPN, TSPAN1, FGF14, CDKN1A, ADAMTS14, SLC46A2, GADD45A

Column: 10753_2023_1866_MOESM4_ESM.xlsx-COP_vs_NSIP-Genetic_Programs_Between_Steroid-Sensitive_and_Steroid-Insensitive_Interstitial_Lung_Disease
Caption: identified genes that were differentially expressed in different groups (P-value ≤ 0.05; FC ≥ **2**)  Supplementary file 2 (XLSX 105 KB)
Genes (146): CCL11, SGPP2, COLEC10, TTR, LIF, CX3CR1, MATN3, KRT13, GREM1, IL13RA2, SOSTDC1, CA4, NPAS2, SERTM1, UPK3B, CCL22, SLC6A4, COL17A1, CXCL5, MUC5B, CDO1, FCRL5, ERAP2, HS6ST2, CRABP2, CRYM, CYP1B1, CCBE1, SGCG, VIPR1, SPINK1, SFRP5, PLA2G2A, KLRD1, AFF2, CDH2, ADAM23, P2RY1, HAS2, MMP1, BDKRB1, BDKRB2, TMEM100, SLN, NELL1, BDNF, DMBT1, TDO2, MUC4, SLC1A1, GJB2, KRT8, BTNL8, MMP10, KRT5, CCL20, FLNC, NPR3, COMP, RXFP1, HEY1, MMP7, MACROD2, ZBTB16, RNF182, HHLA2, HPGD, ALDH3A1, SPP1, AREG, GCNT3, CCL18, ZNF385D, ACVRL1, SFRP2, GPIHBP1, JCAD, STXBP6, IGFL2, ARHGEF26, CYP26B1, CTSG, CDH13, ST6GALNAC5, AMPD1, SSTR1, ADGRF1, BTNL9, FOS, GDF15, HIF3A, TNFSF10, PLAC8, SH2D1B, STK32A, COL3A1, IGF1, CYP3A5, MZB1, ELF5, HKDC1, EDNRB, KLF4, P4HA3, COL15A1, SLC5A9, LGSN, PAX9, CD79A, SLC7A5, GRIA1, PER3, DPP6, RTKN2, AGER, TNFRSF9, FAM167A, FGFBP2, ANXA3, LAMC3, NCKAP5, CDH3, LIFR, SELE, CTSE, HABP2, CCL13, GPM6A, PTPRB, CXCL1, LRRN3, KLRF1, CYP4B1, SLC14A1, CXCL6, DSC3, PROM2, RALGPS2, DIO2, KRT15, DISP1, ALDH1A3, AZGP1, SEMA6A, VSIG1, COL14A1

Column: 10753_2023_1866_MOESM4_ESM.xlsx-IPF_vs_NSIP-Genetic_Programs_Between_Steroid-Sensitive_and_Steroid-Insensitive_Interstitial_Lung_Disease
Caption: identified genes that were differentially expressed in different groups (P-value ≤ 0.05; FC ≥ **2**)  Supplementary file 2 (XLSX 105 KB)
Genes (91): MMP10, CXCL1, ALDH3A1, AGBL2, SPATA17, TSGA10, RSPH1, CFAP206, WDR38, RGS1, PTPRZ1, KCNJ16, NOX4, FAM81B, ENKUR, MUC16, GPA33, ODAD2, DSC3, SERPINB3, AKAP14, DNAI3, KRT23, FYB2, GPR87, SPAG17, SRD5A2, SAXO2, SCN1A, MSMB, CXCL6, FHL2, SPAG6, CCN1, DNAI1, IVL, DNAH7, CFAP43, CFAP126, DYNLRB2, MMP1, TIMD4, CD69, SCTR, PTPRT, C6, SERPINB4, KRT15, MSLN, RGS22, SPRR1A, DUSP1, ADAMTS1, CFAP53, SOCS3, NR4A2, PLA2G1B, KRT5, ATF3, CHST6, ZBBX, CFAP263, IL33R, VWA3B, CFAP251, CYP24A1, TEKT1, SACK1D, SPP1, CLXN, CHST9, PSCA, CFAP300, SLC46A2, CLCA2, SLCO4A1, C1orf87, ARMC3, FAM3D, FABP6, CAPSL, HOATZ, FOS, DNAH9, VTCN1, MORN5, FMO3, BMP3, MMP19, EGR1, ZBTB16

Column: 10753_2023_1866_MOESM6_ESM.xlsx-Sheet1-Genetic_Programs_Between_Steroid-Sensitive_and_Steroid-Insensitive_Interstitial_Lung_Disease
Caption: the process of integrating the data, only 68 GCs’ response-related genes remained (Supplemental file **4**)  Supplementary file 4 (XLSX 11 KB)
Genes (68): SERPINF1, PLAT, IGFBP2, LCAT, KLF9, PTAFR, NTRK3, WNT7B, TNF, AIF1, PTPRU, ABCA3, BCL2L11, CDO1, GOT1, FOS, AQP4, SLIT2, FLT3, FOSB, AREG, AQP1, ACSBG1, EDN1, CASP3, SLIT3, AVPR1A, PCSK1, BMP6, IL10, IGF1R, ANXA3, POR, ADIPOQ, ZFP36L2, CLDN1, SDC1, ANXA1, MAOB, FOXO3, PCK2, MDK, USP8, BCL2, IGFBP7, CCND1, GHR, TYMS, CYP1B1, STC1, PAM, SCGB1A1, DDIT4, PTGS2, ALPL, HMGCS2, ADM, TGFB1, GJB2, IL6, FAM107A, BCHE, CFLAR, ERRFI1, FOSL1, ZFP36, AGL, PCK1
